Paper: PMC10090260 (part 1 of 4)
Source: Rummagene, which extracts columns of genes from supplementary tables. Genes are given as human symbols even where the study used another organism, and not in the table's order.

Column: 13205_2023_Article_3518.nxml-Table_3-Unnamed_0
Genes (5): MYC, TP53, NFIC, GATA6, SP1

Column: 13205_2023_Article_3518.nxml-Table_3-Degree
Genes (6): TP53, WEE1, VAV3, NFIC, GATA6, SP1

Column: 13205_2023_Article_3518.nxml-Table_4-Unnamed_0
Genes (7): STAT3, HIF1A, TP53, FOXC1, YY1, GATA6, NFKB1

Column: 13205_2023_Article_3518.nxml-Table_4-Degree
Genes (5): YY1, MYC, FOXC1, VAV3, TP53

Column: 13205_2023_3518_MOESM2_ESM.xlsx-Supplementary_Table_S1-Unnamed_26
Genes (2360): THUMPD1, PLEKHS1, ACKR2, BCAT1, THBD, SIAE, PLAAT1, CPLANE1, CEP63, LENG8, NACAD, PRRC2B, DIPK1B, DAB2, TNFRSF12A, LDHD, PLA2R1, ANGPTL2, SLC16A3, HEMK1, TRAF3, KCNJ16, COX6B2, AADAC, CSRNP3, NOS2, PLA2G4C, PCDH17, CFAP46, AP5M1, ODAM, CXCL11, HSPB3, MEIS1, PTGR3, B3GNT6, RIGI, SYNJ1, TFPI, GPR162, TNFAIP3, PCDHA8, GLT1D1, MAP3K10, SCNN1G, TMEM132A, GLIPR1, FBXL8, PTGS2, TMEM234, SIDT1, DUSP1, C16orf89, PALM2AKAP2, GADD45B, PRAM1, ISL1, SRRM2, STEAP1, PHB1, PPP1R18, HBM, SMAD3, PTCH1, IGFBP2, WFDC5, HPSE, NDP, ISG20, GHR, RASSF8, GEM, SIVA1, FAM171A1, MYZAP, ATP5MC2, HERC2, CUL9, CASP10, ITGA5, PLSCR3, LTBP2, FLT4, PLSCR1, GOLIM4, BANF1, NR4A1, SMCO2, ATP2B1, IFFO2, ENTREP1, PIGK, LRRC8A, ALDH7A1, DCN, FGD3, NPIPB9, CFAP100, ZBTB21, MGARP, HDDC2, ARHGEF4, FAM216A, COBL, ANOS1, DMRT3, SERTAD3, USP13, PDZK1, TMEM170B, CCDC88C, FBXO3, CARNMT1, IL2RB, NPIPA1, TRIB3, HHIP, RELB, PLEKHO1, SMOC2, CHRNA7, PRADC1, NT5C3A, OR51A7, GDPD3, PARD6G, COQ2, INHBA, TWIST2, ZFYVE9, IFITM2, PLA2G3, PINLYP, ERBB3, TDRD7, FGF18, GALNT4, OGFRL1, CRCP, TJP1, TCF12, PLA2G4F, ACSM3, BMP1, ARHGAP22, GCLC, CCR8, PLLP, PAPPA, XG, FAM20C, PPP2R2B, USP6, HOOK1, GABRE, STK10, UBR1, IRF5, HERC5, RNASE1, BBS5, SLC5A3, TAGLN, GCAT, TMEM150C, PI3, HEG1, GHRHR, BMP2, TENM4, PTPRR, SP100, PTPN21, CLMN, KLHL20, TMC7, ATP12A, DYRK1A, SNAPC4, LCE4A, TCF3, NXNL1, WARS1, PTPRF, TMEM130, TMEM97, FNBP1L, PHTF2, PGLYRP4, PLEKHG1, ANGPTL4, VWCE, SZT2, PARP9, KMT2B, NMI, FGD6, ABCA4, KCNK15, TAF2, SLCO3A1, CTSG, DPY19L4, UBR7, NEXMIF, TMEM191B, WEE1, SERPINB10, SLC35F3, MTSS2, ELFN2, GXYLT1, TNFAIP6, GMPR, ZNF726, NEDD9, LDOC1, FBXO34, ARL10, MMP2, POPDC1, IFNL3, PTHLH, RAB36, SUPT16H, ADARB2, SHISA2, ADAMTS9, CERS3, ERLIN2, MYLK, ASXL1, RNF180, TLCD4, EXOC5, COLGALT1, ANKRD13A, MAST3, SSUH2, PARP12, ZNF638, ANG, PALS1, LAMA5, AKAP12, PARP10, RNF114, CLYBL, L3MBTL2, CARHSP1, CIMAP1D, HIVEP2, FBLN2, CFB, ZNF326, ETFDH, FAM20A, IGF2BP2, YBEY, STEAP4, IL12A, PILRA, CHRNA1, OSGEPL1, TFCP2L1, ASCL2, ATRN, PPARG, BCL9L, CACNA2D2, KIFC2, FETUB, ACTL7B, SLC22A12, IFI6, KAT2A, CLIC6, ABCD1, KIAA1143, EME1, CXCL8, AMMECR1, TYW1, KIT, IL4I1, SAMD9L, ATF3, MT1F, FOXS1, FBXO32, TNFSF10, SYMPK, NSF, CFAP65, NDRG2, SOX4, C9orf40, ILRUN, NUP43, FCHO2, ZMIZ2, TMEM92, SPIRE1, SPRY4, FMO5, TMEM156, EHD4, SLC27A5, MVB12B, TRABD2A, ATP8B2, ACO1, ADAMTS14, ID2, ARID5B, ITPRID2, OR3A3, PMEL, KLF2, BIRC3, ACTA2, WNT2B, NPR3, PPP2R5B, P2RY6, ARL5B, RAB11FIP1, NFKB2, TOM1L1, SERTAD2, ARID3A, MUC20, ZBTB10, TSC22D3, GBP5, CD14, TXK, FHDC1, IL1A, GIPC2, SMPX, RTKN2, ARHGEF39, DDX6, METRN, HNRNPCL1, DENND2C, FBXO38, SAMD10, CEBPA, FXYD4, EDN2, HECTD4, PPRC1, IL26, KCNE3, SPDEF, RARRES1, HUNK, LIN54, NINJ2, GNAO1, ANK2, FAT4, USP27X, ODC1, S1PR5, AXIN2, CDC40, MAPKBP1, GDF15, HLA-DOA, KIAA0319L, ALKBH7, OSMR, PPP1R15A, CAPN15, SOD2, MYO5A, NRG2, ZMAT2, SIK3, PITPNM2, BHLHE41, RSRC1, DDC, FXYD6, TXLNG, MALL, IL1RN, IL10RA, MAP3K9, CATSPERB, SULT1A1, UBE2W, JMJD7, LPCAT1, FLRT2, ATP6V0E2, ZBP1, CFAP74, CHRNB3, FJX1, LRATD1, RGR, NTNG2, SMAP1, SCRN3, CMTM3, NEURL1B, PCDHGB2, HTR1B, TMEM140, TYW3, DLL3, IFI44, LSR, GRB10, LSM11, NRXN3, RPRML, CSF3, ITPRIPL2, CEACAM19, CEP20, RPTN, PNPT1, SHANK2, IFIT1, C2CD4B, EXOSC6, MARK2, BAZ2B, DUSP6, LCE3D, C2CD2L, SLC7A11, NAA25, PXN, RRP1, CATSPERQ, PLEKHG2, CACNA1I, IL1B, BCL3, TRIM23, TM4SF1, EIF4A2, TNFRSF10B, MYO10, PLXDC1, FMOD, MIA2, ZNF311, EGR4, C1QTNF1, SLC9A9, WNT3A, OSBPL3, JCAD, POU2F2, GPR85, EIF3A, BRD2, DACT2, USP31, OXCT1, MBNL3, CSHL1, ZNF614, CLDN23, TPRG1, SCARA3, CLIP3, NLRC5, KLRG2, UVSSA, RNF125, MOGAT2, MC5R, FAM162A, TAS2R4, MPP3, ANKHD1, ADAM12, HLA-C, SMIM10, RASL11A, SSX2, CENPB, USP42, KALRN, EI24, VPS50, ARRDC2, ADIRF, AASS, CISD2, CLEC18B, AEN, PHOX2A, BCCIP, PRKN, B3GNT7, TRA2B, SAMD5, CLDN10, NFKBIA, CAMLG, PPY, FNBP4, SAP130, ZBTB38, LRTM3, KLF4, OAS2, USP18, TMEM268, SOX10, EPPK1, LOXL2, NCOR1, APOE, MMP13, UQCR10, ZFP57, KCTD14, SLCO4C1, MTHFD1L, SERPINB5, ADAMTS5, PMEPA1, CINP, GPR17, CD44, CD83, PIANP, MLLT10, XDH, TSPAN12, CYP24A1, SLC6A9, BOD1L1, NPIPB3, SPRYD7, LBH, CYP7B1, CHST11, KNDC1, BACE2, RND1, RNF34, CDH9, SLC9A2, FOXA2, LIPG, INPP5B, NDRG4, C1QTNF12, FCGBP, SELENBP1, PTER, ELF3, RNF213, ARHGAP39, FES, FILIP1L, LHX2, HAS3, CPEB2, TANC2, CEP152, FASTKD1, GBP1, MACC1, ST14, SLC20A1, RUNX2, USP36, MAN1A2, EML4, FOXP1, MUC4, MBNL1, IRF9, HSD11B1, ST3GAL1, PCDHB9, KLHDC7B, FLI1, TMEM174, PHEX, CAMSAP1, THSD1, RIPK2, LAT, SCTR, PAX1, RNLS, KIF17, DRD3, ACTR2, ZCCHC17, ZNF785, B2M, SORD, NDUFA10, RNF212, AHRR, SPRY1, LAMB1, ZCCHC2, PYM1, APOBEC3G, FGFBP2, ANKFY1, INSM2, DENND10, KCTD11, EPB42, DPP4, CYYR1, SERPINE1, PAPOLA, MBOAT7, ZNF135, ZAP70, PRAG1, CDKN1A, ADGRE5, CEP170B, IER2, CACNB4, GFOD1, ATAT1, ALS2CL, NUP93, TRAF1, ZNF764, DNM1, KRT222, H1-1, SMARCD2, GJB2, GALNT6, WDR19, DRAXIN, MLKL, EREG, AFAP1L2, ETV7, IGLL1, MAP4K1, GALM, GNG11, MTMR12, ARMCX1, ATP13A4, SHFL, B4GALNT3, METTL25, PCDHB8, NECTIN2, ANO1, TSC22D2, PCSK6, ARSL, DUSP5, DLG4, TACC2, DYNLT2, NIBAN3, SLC25A25, TMEM259, ASB2, IRF7, ATXN2L, GATA6, STEAP3, C1orf21, MYC, INSL5, NPHP4, SH3TC1, FADS2, WDR81, MEF2C, MZT2B, PRSS21, JAML, ADAR, UGT2A1, TMEM72, TMEM258, MST1, CA13, PGM2L1, IFI16, TMEM106C, HIC2, SAMD4B, STATH, FRMD5, NOTCH1, TSLIG3A, GAD1, CXCR3, H4C5, RACGAP1, CHST9, GRHL3, DMPK, FZR1, NCF1, GOLGA6L9, STOM, ITPR1, IER3, EIF4B, CCNL1, ANGPT1, CPNE4, DUSP10, ADRB2, P4HTM, C2, C1QTNF3, SERPINB9, PCDHB10, MTA1, RRAD, CX3CL1, FAM3B, CACNB3, CCDC93, KIF19, FCRLB, BTBD8, PNPLA5, TRIM22, EPHX2, ARMC9, PSTPIP1, KLF6, SBNO2, CCDC30, IFIT3, NDUFC2, SFXN2, VIM, RAB24, DOC2B, PER1, UGT2B28, ZNF718, MIDEAS, OASL, PGF, CCDC47, VN1R1, HES2, PTPN22, HHIPL1, DOK7, MFNG, HMGB4, WHRN, WWC3, GNPTAB, IRS2, MAP2K6, SPRED1, P2RY1, ATPSCKMT, ARHGAP26, STON1, MELTF, FOSL2, SDK2, DEFB4A, TSLP, FAM90A1, ANKRD18A, CACYBP, ANGPTL8, TMEM86B, RHOXF1, GPX2, RPF2, SLC25A28, GIGYF2, CHI3L1, PRKCA, SULT1E1, RAB30, SVOPL, UGT8, ST8SIA4, KLK6, ZFHX3, STMN4, AGER, UBQLNL, NDUFA5, PTP4A1, PPA2, MARK4, PLAUR, IL19, FHIP1A, PTPN23, GSE1, EGR2, LTB, PIK3CD, ADAM19, NDE1, ZNF592, ARID1A, CH25H, CPS1, SETD1B, EPB41L3, XRCC6, GOLGA6A, GSN, FMN2, DCBLD1, LATS2, ST8SIA5, WASHC1, TMEM37, NOCT, AKNA, ADAMTSL4, PATL1, TENM2, TMPO, NEDD4L, WFDC9, PXDC1, FYN, C1orf162, CXCL6, RNASE6, SOX9, IFITM3, TCN1, POLR1F, H1-7, ATP5F1C, TBC1D8, TMEM71, TMED6, SLC2A14, KCNMA1, KRTAP2-3, SLC5A8, CCDC169, MYH7, ACAT2, RERG, CYP26A1, GSTK1, MAP4K3, INTS4, UBR4, TINAGL1, CNTN2, ZBTB41, EP300, NANOS1, NEXN, UCP3, MARVELD1, DIDO1, MUSTN1, MMP14, ZNF141, SYCP2, EEA1, PPARGC1B, TTC9, RCC2, CTHRC1, DOCK6, TOR1B, C4B, ADGRG6, CRYM, PCED1B, SLC52A3, VWDE, CYP21A2, PAG1, FGF13, MERTK, ANKRD1, TENT5A, SMARCA4, GYG1, NTN1, PNPLA8, LRP1, MGAT5, CD38, GPAM, ZNF532, FRAT1, RTTN, S100A10, ALDH3A2, FXYD7, HOMER3, FAABTP, ICAM1, TLR2, ATXN7, ZNF420, ENOX2, DENND5A, SPMIP11, CXCL10, KCTD13, STAU2, FCN1, MIS18BP1, GCOM1, ALG10, SECTM1, PYGO1, RHBDF2, TNPO2, NXF1, TTYH1, TNFSF14, KATNIP, HIRA, RFTN1, CANX, SLC25A12, SLCO2A1, KLRF1, MT3, NR1D1, TRAM1L1, CSTA, ASMTL, PLD6, SLC34A2, ATM, RGPD2, ADGRL3, SUSD4, ADCY9, A2M, NDUFAF2, HSPB8, CLEC16A, STPG4, ASRGL1, GSTA4, IRX4, SLC66A3, TRIM14, DYSF, OSM, MPHOSPH8, SLC6A6, ROR1, ZNF148, TGIF1, ZNF146, ZNF598, ARHGAP19, HDAC4, NPAS2, DEPTOR, MAPK8IP3, CYP2C18, IL32, CYBRD1, RHOF, IDS, MORC4, ATOH8, DIRAS3, CLIP2, CAMTA1, ZC3HAV1, LCAT, XAF1, NEK2, ASAP1, ADSS2, POLD3, ALKAL1, RYR1, SLC6A4, ICAM2, SAA1, ZNF44, PHYHD1, CRACDL, CHPF, IMPDH1, ISG15, S1PR2, GSTM2, DNAH10, PPP1R16A, ZNF692, EPS15, INPP5D, CDHR3, MAP2, ATP6V1B1, BATF2, ZNF618, PLAAT2, CPT1B, SHROOM3, ANKRD23, PDLIM2, CCN1, PPAT, SLC36A1, SLC2A1, CALB2, ITPKC, LSAMP, UQCRC1, TAS2R50, TMEM238L, GPATCH1, HCFC1, DEPDC4, FBN2, ZNF750, CCDC25, ARHGEF18, LRRC8C, CCND2, TMPRSS11A, PTPN14, CHID1, SLC3A2, NRP1, CCL4, MX1, FAP, SAMD13, FZD7, PARS2, RFX2, FOSB, CSPG4, PGGHG, ALKBH8, FEZ1, TMLHE, HECW2, CALHM2, FIP1L1, C6orf132, TRIB1, THBS1, ARL17B, ALDH9A1, IL22RA1, TIFA, DLST, CCNG1, GPAT2, ASPHD2, ADAM8, CARF, LONRF3, C2orf92, OXGR1, ALDH1A3, AIM2, TMEM38B, SPINK4, UGT2B11, SLC40A1, EIF2AK2, FGF7, KLF10, PIM1, SLAMF7, VAV3, STX11, PLK3, GOT1, PHACTR2, HKDC1, DZIP1, DUSP8, FOSL1, GPNMB, MGST1, CEBPB, ZNF79, PTK2B, PDXK, HOPX, INAVA, LPIN2, KLK5, WARS2, KCNB1, KIF26B, SHLD2, NAT8, SPRY2, HSPD1, PTX3, PCDHB2, LEF1, SSH1, PCDHGA8, UBA52, SPTB, SOBP, NPFFR2, POTEM, SMAD9, COXFA4L3, FAM3D, TAB3, PLCH2, IFIT2, BMP3, TRPM6, PLAU, CHD7, SULF2, ARHGEF6, PILRB, ZNF257, KCNH2, RIMKLA, KBTBD3, SAA4, UBD, TRANK1, DPP9, IDO1, TRRAP, CELSR3, GLS2, SERHL2, CES1, PTGER2, CLIC5, IFNL2, ITM2A, CERCAM, RASGEF1A, CYP2A13, RAG1, DUSP16, OLFM4, MME, F5, SH3TC2, DISP2, MGP, PLXNB2, SKIL, ITGB3, SH3BP2, TMCC1, NDUFAF4, FERMT1, OR4C15, IL18BP, EDN1, KCNE4, CXCL13, TBC1D3F, SOX3, H2AC20, TCHH, PRDM11, IL17D, HERC6, SSBP4, RASGRP3, PPM1L, SLC24A1, SPINK2, EEIG1, PRR5L, CCDC88A, ISLR2, ARL14, PCDH9, SYNE1, FN1, PIM3, GBP4, CLDN3, PIP, ZNF714, MAGI1, GATM, TGM5, MISP, STC2, IFIH1, EGLN3, ZNF343, TAPBP, BBC3, H4C16, ZNF302, ACOX2, TBC1D16, PANK3, VSIG10, NT5DC3, ZNF454, SLC19A2, CRAMP1, EGF, EGR1, OCA2, CALHM5, RSAD2, VEGFD, POLR1E, LAMB3, TUB, RASEF, AGO2, CMYA5, PTGFR, ZNF350, THEMIS2, RRAGB, ANGPTL1, ERRFI1, WDR90, PARN, TGFB2, EHF, ACTL9, COL4A2, HDAC7, PDE7A, MAF, IPO8, SLF2, NCOA7, MAP4, CDCA7L, TNIP1, IL4R, NAPG, HNRNPU, ZNF138, PHRF1, ZC3H12A, CDC42EP2, GSTM1, E2F3, GOLT1A, DDIT3, TCAF2, STAT4, ADRA1B, MIDN, CXCR5, POFUT2, KRT23, KIAA0825, CRY1, CAMK2D, MX2, BMP6, CCDC57, CDCA7, PPIH, MXD1, PAICS, TRAK1, HCAR3, CDK17, ABHD14B, MUC5B, FOXP2, FCN3, KIRREL1, AMOTL2, TRIB2, FOXA3, ZDHHC20, LAYN, TEX264, EIF5, CREB5, SSR1, ZFP36, SMTN, ZNF540, APOL4, CAPN2, ATP11B, NDUFB7, ZSCAN10, SRGN, CD200, MOK, KCNJ5, FBXW10B, CXCL14, TNFRSF25, ELAPOR1, CRHR1, RORB, UGT2B10, SERPINA3, MAFK, LMBR1L, CXCL1, PTPRZ1, RAB40C, OR8H1, CYP2B6, ACADSB, COL1A1, PGK1, PDLIM7, IMMT, KLHL29, COMP, AMIGO2, WDFY3, MUC5AC, FOXF1, GAL3ST1, MCM4, BCL2A1, UQCRB, GRIK2, PLEKHN1, SLC46A3, RIMS2, RBM3, MAT1A, ABCC6, LGALS9C, SH3PXD2B, SPAG1, CYB561A3, CELF3, NUPR1, LOX, EPSTI1, SUSD6, COL1A2, SORCS2, CTH, CIC, HTR2B, ADAM23, AGMO, HID1, IFI27, PF4V1, TECRL, ZDHHC11, MYH3, CCBE1, MAP7D3, RNF31, ZCCHC7, ACTG1, SUCLG1, SMAD7, KLHDC7A, MFAP2, HYLS1, ARHGAP17, NMNAT3, AHSG, ZNF93, ZFHX2, ERG, SLC16A9, STX1A, SAMD9, SUN1, IFRD1, CAMK2N1, AQP4, EXT1, DSP, TYMP, SRGAP2, SERPINB11, DAAM2, MLXIP, PCDH19, NUPR2, MTURN, ASB10, STAT2, LAP3, AQP1, AVIL, BEAN1, SPOCK1, PROKR2, RND3, TCIRG1, SPINK1, HOXC9, CDH6, SOCS2, DDX60L, PHF6, TMSB4X, CDK19, RALBP1, SAPCD2, SERPING1, BAIAP3, RFLNA, LAMP3, HOXD1, CLDN15, PARM1, STARD5, CAPN3, SPATS2L, IL6, LHX6, HES4, SNAI2, RBIS, WDR33, CLASP2, NR4A3, CSRNP1, NR0B2, LARS1, SERPINA1, MEX3D, GLOD5, TRIM25, CNP, CCDC15, MAGEH1, CDKN2B, CSNK1E, GDA, DMGDH, CLEC10A, HHIPL2, PHLDA1, TENT5B, UNC5CL, ALOX5AP, SPHK1, KDR, AMBRA1, TAGAP, ALDH6A1, ADGRE2, PAMR1, UGT2B17, RAB7B, LYPD2, CA8, GPR146, GCHFR, CYP4F2, RBBP9, MMD, AGT, RAB9B, SKIC3, ITPRIPL1, CXCL9, KRT13, CCDC171, DNAJC14, RCAN2, CEP120, ADGRG2, TEAD2, SPATA31G1, COL5A1, ASGR1, RPL7, RNF175, IRF1, FMO1, GARIN1B, TAT, JUP, COBLL1, HSPA6, PLK4, COMMD7, BICC1, CCL20, APPL1, ENC1, TNNT3, MXRA8, AMIGO1, JPH3, PNMA6A, SH3BGRL2, STRA6, GFI1, CCDC9B, PLB1, MEX3A, LARP1, SAA2, PAEP, CCNA1, VWA5B2, HACD3, TRIML2, COX7B, SEC14L3, CSGALNACT1, NBPF10, SRPX, PAK1, PROS1, USP2, AAK1, SRBD1, KRT14, RAMP1, GATAD2A, TLE4, IPO7, DNASE1L3, IFI44L, ATP5MC3, DNAJC17, DNAH1, IGF1R, GTPBP2, PZP, FERMT3, MAFF, MYH9, MROH7, AHNAK, CHLSN, NHSL1, CDR2, ARHGAP20, DPYSL4, ALG1, PDGFB, ASS1, FDXACB1, DCXR, COXFA4L2, LRRC39, KRT6B, FSTL1, ZFP14, TMEM240, TMCC2, GRAMD4, MOV10, KIAA0513, C6orf62, ADH1A, APOC1, BDKRB2, CEP192, RGS1, FBRS, DDB1, LY96, TMOD4, SLC23A1, SMCHD1, DMAC2, AHNAK2, COX7A1, SSTR2, HPGD, N4BP1, HIC1, PML, PSKH2, PPP1R3C, LCE3B, FSCN1, NPTX2, P3H2, TAF9B, MMP7, HFE, HESX1, IL36RN, ASB9, GRIN2D, CXCL3, SNCB, CD300LF, LYLDT1, GADD45A, MAP1B, TESK1, MICAL1, AANAT, MAP4K4, MMUT, CCDC40, TMEM255B, CD274, FSTL4, ANKRD13D, SNX29, RAD18, ALDH5A1, PLEC, SLC32A1, VCAM1, OAS1, CEP85L, PPARGC1A, CYP2F1, HBD, NAP1L2, RB1, ZBTB2, BLTP3A, DSC2, MPP7, ZIC4, ANK3, CDKN2C, LNPEP, INPP4B, BST2, EXOC3L1, AKR7A3, ABCG2, ZNF287, NFIL3, DKK3, H4C11, PLEKHA4, CD163, DTX3L, PNKD, OPTN, NAPEPLD, KIF3C, NDUFS1, INPP5E, ZNF780A, DAPK2, CD55, NACC2, PPM1J, HAUS6, L3MBTL1, HEPH, LARP4, VGLL3, DNAH9, BPNT1, NOL6, PON3, CRYBG3, TRIM36, MIA3, TRAK2, RPL23A, SLC38A3, OR52B2, ARID2, COL4A1, STAMBPL1, CAMP, PHLDB3, DIRAS1, CEBPZOS, ADRA2C, NPIPB5, THSD7A, CHST6, MPRIP, DDX60, TCIM, RFPL1, ZNF616, HIVEP1, REC8, BMPR2, CREBBP, ELAPOR2, TPTE, EGFL8, KIAA1586, CLDN6, ZNF415, C5orf58, ARHGAP23, PCDH20, TGM2, AIF1L, CNGA3, CXCL12, AOC2, DDX5, CAVIN1, NKX6-3, ZNF649, PDLIM3, KIF16B, CLDN8, UGT2B15, GALNT14, PDE11A, HOXB4, GREM2, HUWE1, RTN3, SLC25A40, C11orf96, DGAT2, SLC38A5, GDPD1, SIK1, DOK3, SPTLC3, UMODL1, F3, RFC1, ZDHHC7, SOCS1, LIMS3, H4C13, KCNG3, COQ9, ATP6V0A4, GRID2, BEST1, LUZP1, PCDHB11, CD6, IL36G, TBX1, HOXB2, SRF, DRC7, FMC1, HBB, RTN4RL1, GOLM2, ADCY7, PABPC1L, CCNYL1, LMO4, SST, RASD1, ATAD3B, SPOCD1, C19orf44, SLC37A1, RHOU, IFNL1, DUSP4, PIAS1, ZBTB47, MRPL49, PMP22, STK40, COL5A2, PSIP1, FHOD3, KRT17, SYNGAP1, CD302, TRMT2B, FAM193B, SLC2A13, XPNPEP3, TXLNA, RABL2A, DUOXA2, RUBCN, ANKRD53, LRRC38, EDAR, FOLR3, ZNF721, COL7A1, SLC16A12, METTL2B, POFUT3, HES1, BHLHE40, CHD6, EMP1, PARP14, GNB4, APOL2, EPHA4, CDH11, DOCK4, TEX19, NR3C2, AOC1, KCNS3, CMTR1, TIAM2, PREPL, NOL10, SYCP1, SEC16A, KLF11, HOXC13, HADHA, GNRH1, HAUS4, MTNAP1, FRG2, ANKS1A, HEXA, HBEGF, SBF1, ITGB5, NECTIN4, COL9A2, KMO, ZMYND15, IFI35, AQP10, TET1, SLC16A7, RAB26, PMAIP1, ADCYAP1R1, ITIH4, NFE2L1, CENPC, SEMA7A, FBXL18, HOXB3, ZNF26, GPD1L, NKAIN4, SLAIN1, MRPL30, TNFSF13B, SIRPB1, KIAA1549L, CRLF1, DTNBP1, VPS41, MAP3K8, CLMP, ZNF566, RPL14, LAMP5, LMTK1, GSTCD, SLC7A9, OLFML3, IRS1, CSF2, DHCR24, HOXB13, TENT5C, STYX, ALDOC, EPHA10, PTPRH, G0S2, OXR1, CDC42EP1, MUCL1, RALGDS, MFSD2A, CXCR4, MAP2K3, OVOL1, DLEC1, IL6ST, CRIM1, ADA, GSTM4, MICAL3, ADH7, FXYD2, CHRNA10, NCDN, NFKB1, PSMB9, EP400, SEC14L2, PDE1A, C3, ZNF587B, MACROD1, NKX1-2, ASXL3, SV2B, MAP7D1, IL1R2, BAALC, LAMA4, MAP3K14, SVIP, DOT1L, NGLY1, CNTN3, TGFBR1, WDR36, PRKD3, NTN4, DEPP1, JUN, BACH2, VNN1, LY6G5B, CDK5R1, ATP6V1C2, RPL31, PRMT2IP, PPM1N, QPCTL, HIPK2, FH, PSTPIP2, SLC25A2, CIT, FSTL3, CD70, SLC7A2, POLR3B, ELF5, CDC42EP3, SMOC1, ARL14EP, WDCP, APIP, CNN1, JUNB, SAMD4A, TRABD2B, IFITM1, CA11, C11orf16, KDM6B, DNAJA4, SULT1A2, ZYG11B, BRD4, RNF168, LAMC2, SHMT1, PXMP4, TRIO, MYRIP, OGDHL, NOTCH3, PDP2, GOLGA7, H4C4, IGK, SCARF2, CYP26B1, PDIA4, LIF, ITGA3, LTC4S, HSH2D, CCL5, AASDH, SEMA6A, DMAC1, NUP35, TOR4A, PHLPP2, EHD1, ITGB1BP2, KANK4, PTPRJ, COL4A6, CCND1, C17orf67, RPL13, SPTBN5, NT5E, CCDC68, TRIM17, RGS20, DNER, ATP1B2, PRDM1, C19orf18, MUC16, CYCS, SERPINA9, CHD2, PRKD2, PTPRD, DTX3, BAIAP2, MITF, MYL9, JAG1, HNRNPA3, DDIT4L, RBM11, NFKBIZ, COL17A1, SLC35G2, HOXD13, DNAJC5B, TCAP, TNFSF11, CEP70, TNS4, MED18, UBE2L6, KMT5C, NDUFB5, FANCA, RPL22, LRRC74B, MAP3K13, KLF7, KIAA1549, CCNL2, YPEL2, PCSK4, RIPOR2, SIM2, CCN2, LTBP1, DENND5B, MYADM, PXDN, GP1BB, HDAC9, PPDPFL, BLTP1, IL1R1, GRPEL1, WNT4, TYROBP, UCHL5, CAPN13, KLK7, GLI3, PRR29, TNIP3, BHLHE22, RIMBP3, ZCCHC14, EPB41, STAT1, CYP4Z1, IGF2, GLYCTK, SERP1, EHD2, SF1, PROM2, ANKRD33B, APOL1, MRPL2, ASB12, EIF2AK3, GGCX, FN3K, RDH10, ELP4, PLXNB3, PDZD4, FNDC3B, PER3, SIRPA, DSCAML1, RAC2, BAMBI, NID2, PIAS3, GTPBP1, EGFL6, BEX1, ALB, ZG16B, ENY2, CFAP73, GK5, PIEZO1, SLC26A4, PAPLN, ENGASE, H4C12, NEURL1, STAC, LMBRD2, TRIM21, ANP32D, MAPDA, ICAM5, ENG, EDEM1, F2, ACTB, OAS3, ZC3H15, SCN4A, SLC7A5, DOCK10, C1QTNF6, AGPAT4, LAG3, GPATCH11, FLCN, ADAMTSL3, NPNT, TUBB2A, SPARC, AOC3, INHBB, NNMT, SLC2A6, FOLR1, LRRCC1, CNIH2, NFATC1, ATXN2, DACH1, HK2, DLK2, DCAF16, KIR3DL3, NKAIN1, GPR20, ITGB8, RNF17, GAS7, CCL2, M6PR, KLK12, UGT2B4, TNNI3, PDE2A, TWIST1, CST6, TNNI2, RIC3, ZNF469, STBD1, RAVER2, ADM, MICALL2, RPL36A, TCEA1, CHPF2, CHODL, SPG21, HLTF, PDS5B, GSTT2, RFLNB, RABL6, ARMH1, SLC22A14, PLXNA2, RPAP1, ADH5, GOLGA8A, JMY, ZSCAN4, RPL15, ACTG2, SLC60A1, TMX1, CTBP1, SLC2A12, ZNFX1, SHISA5, F11, TMSB10, HEATR3, TAP1, TLE1, RARA, PATJ, ABCD2, SETMAR, GPX3, ANAPC2, SLC47A1, IFNB1, ST3GAL5, UTP11, DEUP1, PPM1K, GAGE7, PARVG, TNFRSF6B, COL3A1, RTP4, KRT32, GPC6, ANKRD11, ASAP2, IL17C, JAK3, PRELID3A, FBN1, CKMT1A, ANK1, CXCL2, SPDYA, TGFBR3, CEP15, SLC9A8, FGFR2, FGGY, ZNF30, DST, MED13L, FRZB, DHFR2, DHX58, ASB1, POP1, LAMA3, OTUB2, DMRT2, CCNJL, WHAMM, AGRN, LYNX1, CGB3, CCSAP, CALHM1, SLC6A20, HYAL1, SF3B1, FAT3, INSL3, SAMD12, TFF1, CISD1, PTH2R, HLA-B, NEFL, CALD1, NTS, AFAP1L1, TNF, KRT80, GPC3, MSRB3, CLDN22, IPO4, GGTLC1, IQCN, SOCS3, LRRC25, PHC2, CAPNS2, AZGP1, SMPD3, HOXA3, RRP1B, FOXJ1, MTCH2, GABRQ, CENPV, TCEA3, TMEM217, LGALS9, NOXO1, TMEM184A, TRAPPC3L, SPEN, YTHDF1, AREG, TMEM213, OLFM1, SEC14L1, FOS, GLUD1, SP110, KIF27, HSP90AB1, CCDC17, SLC15A3, DNHD1, MORC1, SPIN4, ZNF615, ACOT2, ZNF664, UGT2B7, TTLL7, NID1, ITGB4, VCAN, TMEM45A, TUBB3, PIK3R3, MUC13, MPPED2, EPS8L1, PDK3, FZD8, GLIS2, APOBEC3A, CCNT1, DAB1, WDR89, SIPA1L3, TSPOAP1, CNGB1, TNC, IFIT5, EBI3, ADH1C, GCSH, PVR, TNFAIP2, SERPINE2, TMEM88, DUOX1, MPC1, XRN1, SPEG, AQP11, ACSS2, USP6NL, COL16A1, BMAL1, SH3BP1, GPD1, TICAM1, ACTA1, SDHD, FHIP2B, ATG16L2, SLC12A7, PHC1

Column: 13205_2023_3518_MOESM2_ESM.xlsx-Supplementary_Table_S1-Unnamed_30
Genes (46): PGGT1B, LMAN1, RECK, PTER, SLAMF7, TPM2, SH2D3A, EXOC5, CXCR5, GNS, ZNF345, TSPAN4, PATJ, CACNA2D3, OSGEPL1, SELENOP, B3GALNT1, ZNF74, IL21R, CDK10, MDM4, INSM1, XCL2, TNFRSF21, ZBED8, COLQ, C8orf44-SGK3, NRP1, MIDEAS, CR2, JUP, STAT1, TNFRSF25, XCL1, HS3ST1, ALDH5A1, CSN1S1, ZNF134, ANKH, ZFX, RASA3, UBASH3A, FANCF, IFNA21, KLRC4, FKBP5

Column: 13205_2023_3518_MOESM2_ESM.xlsx-Supplementary_Table_S1-Unnamed_38
Genes (416): SPRR1A, CAPS, MXRA5, CCL20, PSMB9, FOXO1, TUBA1C, MUC21, IGFL1, NUDT13, CCDC60, KLHL4, CFAP418, ZBTB7C, RAB30, ZNF566, IER3, ATG9B, ISG15, TNFAIP2, PRSS3, ITGA5, ELAVL2, NANOS1, BIK, EPSTI1, CCDC15, CEP44, CRCT1, KCNJ2, GPNMB, OAS1, PRR15, EDN1, CWH43, TMEM60, STK32A, CYP4F3, TGM2, MAOB, PLSCR1, SLF2, IL36G, HBEGF, CTSH, ATP12A, TUBB3, LIMCH1, EYA1, DUOXA2, SPMIP8, PCDH7, MCF2, NOD2, C3, CXCL6, SAMHD1, YAE1, OSBP2, FBLN2, KLHL13, ZP3, PROS1, DUSP10, CYP27B1, STOML1, RELT, S100A7, TGM1, VTCN1, CCDC121, HMGN5, HSD17B2, ASB2, FGF1, TNIP1, FAM13C, CXCL5, TNFSF14, PHTF2, HYAL1, UPK2, TMT1A, CCDC24, FAM167A, CDKN2C, RHOV, SOX6, CDH10, EPHA4, CORO1A, MARCO, FEZ1, MMP13, CLCA2, B4GALNT2, PARP12, GSAP, LOXL4, C17orf67, BIRC3, MMP1, BMP2, FMO5, TCIM, NRCAM, CHST2, SLC9A9, SPATA6, ZNF169, S100A12, TGFB3, MAB21L4, LAMP3, G0S2, KRT75, PDE5A, TRIM47, HPGD, PLAUR, IFITM1, CD86, CENPP, HEPHL1, MSLN, ALOX15B, IYD, ZNF488, SLITRK6, TGM5, DUSP8, S100P, KPRP, SYTL5, MAN1C1, CARF, GBP5, CYRIA, TP53AIP1, C15orf62, GULP1, SOD2, SYDE2, STAT1, NHLH2, GRAMD1B, CES1, EFCAB7, SOCS3, RPS6KL1, EHD1, RHOF, BMP4, MAP7D2, SEMA6D, EAF2, SLC6A14, BMP7, ARHGEF6, PTPRZ1, MRGPRX3, ENPP5, RELB, ANKMY1, TMEM171, ZFP57, SCN2B, KRT15, C1S, BBOX1, SLAMF7, PLA2G4F, CFB, SPRR2D, MYPN, OAS2, WNT7A, RNF122, SLC2A6, SERPINB1, TNFSF15, NBPF14, MAF, SGPP2, EXTL2, CREG2, MMP10, PARP9, IRAK3, CXCL16, PDGFB, PINLYP, EVA1C, ADPRH, GHR, NCCRP1, IRF2BPL, ANXA9, TFCP2L1, ZG16B, LCA5, PGLYRP4, MPP2, SLC25A37, OLFML2A, SELENOP, SLC28A3, PLAU, NKX3-1, DDX28, PALM2AKAP2, FOSL1, CSGALNACT1, RND1, IRF9, S100A8, IL33, CXXC5, MAMDC2, GPR141, LTB, RETREG1, PDK4, TSC22D3, CSF3, CCDC126, KRT24, TNFAIP3, PRDM1, SCNN1B, RBM20, ANKAR, HHIPL1, ZBED2, COXFA4L3, APBA1, LRG1, FAM171B, ZNF530, CXCL8, IFITM3, CMYA5, STON1, PADI3, ANGPTL4, NEDD9, PRSS16, RHCG, SAA2, BPIFA1, IKBKE, SULT2B1, ADAMTS6, LGI3, SYT16, EPB41L3, IL32, FRAT1, TLCD1, TCN1, CXCL1, COL8A1, SPTLC3, DUSP4, C1QTNF1, ADCY1, PRODH, PODXL, TNF, SPRY4, ITGB2, CXCL14, EGFL6, LOX, POU2AF1, EFNA1, PRKACB, N4BP3, HELZ2, PRELID2, ALDH3A1, NID1, MAFF, VNN1, HCAR3, CXCL2, IRAK2, ITGB3, SPRR2A, TP53INP1, POLE2, FOXN1, LY6D, ZC3H12A, SGO1, IFI35, IRF7, ASS1, DTD2, GXYLT1, STAT5A, LENG9, P2RY6, IL7R, KRT6B, BID, LASP1NB, TNC, DUOX2, CCDC138, ZNF792, PI3, IRAG2, ARHGAP25, HSD17B3, RAB26, BORCS7, OTUB2, PPARGC1A, MBOAT1, PSMG4, BLNK, PTGS2, C11orf91, SLAMF9, FRY, XDH, TCF4, BST2, C1R, LIF, NFKB2, CD36, ADRB2, SLC27A6, VAV3, OAS3, FPGT, MME, SERHL2, IL6R, PWWP3B, CNGB1, PID1, IFITM10, HSH2D, MAP3K8, FAM161A, FAM131B, PLA2G4C, ZC3H12C, SAMD9L, TRIML2, VIPR1, BCL3, ZXDA, NFKBIZ, SEMA3E, PLEKHG7, ADAM8, TNNI2, CLDN23, INHBA, S100A9, RO60, SLPI, IZUMO4, PBX1, MCOLN3, MYEOV, CDC42EP2, CIMAP1B, ADAM23, CSF2, GPR176, ICAM1, SLC13A5, ZNF718, GCNT4, NR1D2, RAET1L, IFI44, STC1, SERPINB4, KRT23, PDZK1IP1, CENPA, CASD1, MANEA, FBXW10B, DRAM1, NFKBIA, MN1, POU2F2, RAB15, BPGM, TUBA1A, DBP, THBD, SBNO2, MYO3B, ZSWIM4, TLL2, SPRR2E, IFIH1, LGALS9, CACNB4, IL6, RGCC, PLAT, MYLK, C2orf81, ZNF273, SENP8, IL1B, APOD

Column: 13205_2023_3518_MOESM2_ESM.xlsx-supplementary_Table_S2-Unnamed_2
Genes (278): GBP4, ATF3, TRIM21, PTP4A1, TGM2, SOCS3, PAPPA, SAMD9, TLR2, DYRK1A, CXCL2, CREBBP, IRF1, FOSB, TANC2, PLA2G4C, TAP1, JUN, AKAP12, SYNJ1, CXCL10, NID1, EDN1, FRMD5, INHBA, CCN1, SH3BP1, LTB, PIM3, NFKBIA, USP18, RIGI, ITPKC, HSPA6, GLIPR1, IDO1, IL32, BRD2, SEMA7A, BMP2, ARRDC2, C3, IFIT2, NEDD4L, ANKRD13B, NEDD9, IGF2R, RIPK2, ISG15, SPEN, PARP12, GLYCTK, PTPN21, IL6, PSMB9, TNFRSF10B, ADM, PARP9, ICAM2, NCOA7, RASGRP3, IFI44, DUSP16, IFI16, TNFAIP2, HHIP, IFIT5, MUC13, IL6R, FBXO32, ANKRD18A, IFI27, TJP1, PARP10, HES1, SMCHD1, SP100, SOCS2, EDAR, ZBTB47, FADS2, MXD1, RRAD, DTX3L, GMPR, CCNL1, FILIP1L, PPM1K, RGS20, CXCL11, ZC3HAV1, CREB5, TNFAIP1, TRIB1, FGD6, TNFRSF21, SBNO2, ZBTB10, EPSTI1, ZCCHC2, GEM, RELB, ASAP1, HSPB8, IGF2BP1, MMP13, PRDM1, INHBB, FOSL2, OAS2, EIF2AK2, HIVEP1, ZNF79, TNFAIP3, TRIM22, ZNFX1, DRD3, USP31, IL1A, KMO, ODC1, RNF213, TSC22D2, JMY, CCL5, SERPINB9, KRT80, ETV7, NFKB1, KLF4, HDAC9, SOD2, RGR, MAP2K1, EIF2AK3, SAMD10, CXCL12, ZC3H12A, HERC5, LONRF3, IL10RA, DNAJA4, PTGS2, TRIML2, TNFSF14, IRF7, COL16A1, SECTM1, CDR2, SLC6A4, ZNF790, PER1, LATS2, ANKRD1, AMOTL2, CD38, NLRC5, STAT2, IRF9, PNPT1, XRN1, SOCS1, DUSP8, SYNE1, PIM1, HSD11B1, RSAD2, SIK1, STAT1, OAS3, AHRR, IFIT1, DUSP10, PML, CX3CL1, NR4A3, PTX3, GADD45A, IFI6, PMAIP1, OASL, HERC6, N4BP1, LAMP3, SERTAD2, NFKB2, CXCL3, TRIO, CXCL6, GOLGA8A, DUSP4, TRAF1, SLC25A25, OVOL1, TRIM14, BACH2, EGR1, SAA1, KRT6B, TNF, NR0B2, SLC25A28, PHACTR2, IFI44L, UBD, NKX6-3, IFIH1, GBP1, ICAM1, B2M, IFITM3, BMP2K, PARP14, TENT5A, CHD2, BATF2, SP110, IL1RN, RTP4, MAP3K13, KLF6, TDRD7, CNGB1, MX1, COL7A1, IGF2, EGR2, FOSL1, NR4A1, CCDC93, HLA-C, IL12A, FOS, RND3, CD274, BBC3, TNFSF13B, BIRC3, CCL2, ZFHX2, MAP3K14, DDX60, HLA-B, DOT1L, OPTN, BCL3, ISG20, PLA2G4F, IFNB1, MAP3K8, SMAD7, CXCL1, TICAM1, TLE4, MAP2, PLEKHA4, CD83, PTPN14, CCNYL1, SAMD9L, CPEB2, IFITM1, DUSP1, MX2, THSD7A, PPP1R15A, IFIT3, PLAUR, DUSP5, WEE1, MACC1, CCL20, RAB30, PTHLH, CD55, TNFSF10, THBS1, SSX2

Column: 13205_2023_3518_MOESM2_ESM.xlsx-supplementary_Table_S2-Unnamed_5
Genes (317): PIM3, IRF1, TNF, SP110, OAS2, PLK3, FBXW10B, MXD1, CSF2, CCNL1, IFIT5, SMAD7, IFIT2, UBD, DUSP5, DUSP4, WEE1, SBNO2, ISG15, C3, CREB5, TNFSF13B, CCNYL1, PTHLH, RNF213, UBE2L6, FOSL1, CCDC93, PPP1R15A, HSPB8, EIF2AK2, CX3CL1, PLA2G4F, MUC13, PLAUR, KLF6, SPDYA, IL6, RIPK2, NR0B2, EDN1, JUN, SLC25A25, PTPN21, SERPINB9, IFI6, NFKBIA, PLEKHA4, CCL20, FADS2, IFIH1, PRDM1, GADD45B, NXNL1, TRIO, GRHL3, F3, LGALS9C, ZBTB10, HES1, KRT80, SOD2, IFITM3, NFKB1, ZC3H12A, PTGS2, SOCS3, PER1, TRIM21, CXCL2, RIGI, HSPA6, BST2, GADD45A, FILIP1L, HDAC9, EIF2AK3, NKX6-3, PPM1K, COL7A1, MAP3K8, SYNE1, BACH2, AMOTL2, CCL2, ZBTB47, SLC25A28, EDAR, TRIB1, IL32, GOLGA8A, FOS, RAB30, IL4I1, GMPR, NEDD4L, COX6B2, MMP13, PARP9, ANKRD1, PTP4A1, CD55, JMY, SOCS1, TGM2, PTX3, LAP3, DDX60, SAA2, XAF1, TENT5A, OAS1, INHBB, CCR8, PML, DUSP1, TNFSF14, CXCL6, ICAM1, PLA2G4C, CXCL1, CSF3, ARRDC2, LAMP3, SOCS2, NR4A1, MX1, MAP3K14, INSM2, USP31, GEM, IGF2, FAM90A1, TRIM14, CXCL10, CHD2, DHX58, ICAM2, TNFAIP3, CCN1, PAEP, SEMA7A, EGR2, RSAD2, RTP4, AKAP12, KRT17, RELB, OVOL1, RRAD, GBP5, ZNFX1, CCL5, APOBEC3G, ZCCHC2, OASL, IL1A, TJP1, IRF9, DOT1L, PARP12, NLRC5, ITPKC, RGR, NR4A3, ADAM8, LATS2, THBS1, HHIP, CD274, SP100, TNFRSF10B, SH3BP1, SERTAD2, FGD3, HSD11B1, BIRC3, IFNB1, KLF4, MX2, LTB, SSX2, DTX3L, PMAIP1, RGS20, MAP4K1, GBP1, ANKRD18A, RASGRP3, BMP2, ATF3, PSMB9, TSC22D2, GBP4, ETV7, TDRD7, SLC6A4, N4BP1, TMEM140, IFI16, TNFAIP2, WFDC9, ASAP1, FRMD5, DYRK1A, PAPPA, B2M, FOSB, SIK1, IFI27, ZC3HAV1, PARP14, IDO1, SECTM1, MAP3K13, SAMD9L, THSD7A, TNFSF10, GLYCTK, FBXO32, FAP, MACC1, BCL3, IFI35, IL10RA, DNAJA4, TANC2, PNPLA5, TRAF1, REC8, HERC5, CD83, EGR1, BATF2, BBC3, PNPT1, CNGB1, GLIPR1, ADM, NEXN, SYNJ1, ZBP1, IFI44, CXCL3, TYROBP, TMEM217, PHACTR2, ISG20, ODC1, TLR2, OAS3, CD38, HIVEP1, NID1, SAA4, FGD6, IFITM2, SCTR, AHRR, STAT2, IFI44L, IFIT3, COL16A1, STAT1, XRN1, HLA-B, DUSP10, CXCL11, IL12A, TICAM1, SLC15A3, PLAAT2, RND3, KMO, NR1D1, HSH2D, USP18, HERC6, BRD2, DRD3, TAP1, IL1RN, OPTN, INHBA, CDR2, PTPN14, PARP10, ZFHX2, KRT6B, SMCHD1, NFKB2, HLA-C, DUSP16, TLE4, DUSP8, CREBBP, LONRF3, SAA1, NEDD9, ZNF79, ADRB2, SH3TC1, EPSTI1, PIM1, NPFFR2, SPEN, DDX60L, TRIML2, FOSL2, NCOA7, IFITM1, IRF7, TRIM22, MAP2, IFIT1, SAMD9, SAMD10

Column: 13205_2023_3518_MOESM2_ESM.xlsx-supplementary_Table_S2-Unnamed_8
Genes (263): MYC, GATA4, NR1H2, HDAC4, MBD1, SRF, PAX6, CACYBP, MAF, TP63, FOXO4, APC, MAFB, NFIL3, CDX1, THRB, RARA, SOX17, FOXO1, NFKBIA, RREB1, NR5A2, NFATC1, STAT1, KLF4, TBP, MYCN, EWSR1, HSF1, HOXA9, MXI1, PGR, ESR1, GABPA, IRF2, JDP2, GATA2, CDX2, ETS2, STAT3, SP3, SMARCA4, ERG, HDAC2, ATF4, NCOA1, YY1, USF2, OTX2, TEAD1, ARNT, UBTF, KLF11, EGR2, TCF3, PITX2, ELK1, HINFP, HIVEP1, MYB, HNF1A, MYOD1, POU2F2, AHR, CEBPA, GATA6, IKZF1, MEF2D, HDAC5, WT1, SPDEF, RELB, ZNF354C, ZNF148, TWIST1, BCL6, TAL1, NFYA, DNMT1, FOXA2, REST, HIF1A, CEBPB, PRDM1, RUNX2, EP300, NFYC, HLF, IRF9, SPI1, SMAD4, ZBTB16, RB1, HSF2, FOXO3, NR3C1, NR0B2, HNF4A, GTF2I, CPEB1, MTF1, ING4, GLI1, HDAC7, NFYB, E2F6, ATF5, POU5F1, STAT4, NFIC, STAT5B, JUN, PPARG, RBMX, ELF3, FOSL1, POU2F1, NR2C2, RELA, SND1, KLF5, MTA1, ZNF281, REL, KLF8, CLOCK, FOXP2, TEAD4, EIF4EBP1, RUNX3, BRCA1, PARP1, REPIN1, ESR2, SP1, FOXA1, ABL1, IRF1, ATF3, FOXL1, MAPK14, SNAI1, SOX9, PPARA, LEF1, YBX1, NFE2L2, NR4A1, NR1H3, SMARCA2, NR2F1, CIITA, TCF4, NFKB1, NKX3-1, HNF1B, TP53, PAX5, LTF, ATF2, SAMD9L, NR1I2, RBPJ, JUNB, STAT2, XBP1, MIB2, KAT2B, HDAC1, IRF8, ZBTB7A, STAT6, NR1H4, PURA, KLF2, PLAG1, MEF2A, FOSL2, KLF13, RUNX1, BTF3, FOXD1, DDIT3, HES1, E2F1, MEF2C, MZF1, ATM, GLI2, TEAD2, CEBPD, MAX, SREBF2, NFATC2, CTNNB1, CTCF, HDAC9, SREBF1, CBFB, ETV4, SPIB, ZFP36, PLAU, CREB5, ATF6, E2F4, HOXA5, POU3F1, PBX1, ELK4, ETS1, GFI1, THRA, CREB1, NFIA, CREBBP, FOXC1, TP73, KLF6, FOS, TFAP2A, VDR, CRTC3, MITF, HIVEP2, RXRA, CRTC1, FOXM1, TCF7L2, JUND, GATA3, FOXF2, HEY1, PCBP1, NR4A2, HMGA1, MYOG, HOXD9, EZH2, SNAI2, TFAP2C, IRF7, APEX1, PITX1, TWIST2, SMAD3, SIRT1, ASCL1, EGR1, RORB, ZNF382, SP4, ATF1, ARID3A, ZFHX3, CREM, PIAS1, BMAL1, NFATC3, USF1, PML, NF1, CRX
